Gene lists read by software from the paper's tables and supplementary files (Rummagene). Names were converted to human gene symbols, whatever the organism studied; row order is not kept.

Genes (10): LRP4, BICDL1, LOXL1, APBA2, ZMYND10, ADGRB2, ADAMTS7, KIF1A, MYB, ADAM19
Column: 41598_2025_Article_99048.nxml-Table_1-Gene_ID; 41598_2025_Article_99048.nxml-Table_1-Gene_Description

Genes (13): APBA2, ADGRB2, MYB, KIF1A, LOXL1, BICDL1, ADAMTS7, CDH1, LRP4, WNT5A, FZD10, ADAM19, ZMYND10
Column: 41598_2025_99048_MOESM1_ESM.docx-0-Gene_Name

Paper: PMC12049503
